Paper: PMC6107513 (part 2 of 3)
Source: Rummagene, which extracts columns of genes from supplementary tables. Genes are given as human symbols even where the study used another organism, and not in the table's order.

Column: 41467_2018_5728_MOESM4_ESM.xlsx-RING1B_target_genes-MDA-MB-231
Caption: potential target genes to the SEs containing RING1B based on proximity and retrieved 561, **2**  Supplementary Data 1
Genes (2108): AADAC, AAK1, AARD, ABCA1, ABCA13, ABCA4, ABCC12, ABCC8, ABCD3, ABI1, ABI3BP, ABLIM1, ABLIM3, ABRA, ABTB3, ACACB, ACBD6, ACO1, ACOT11, ACSL1, ACSL5, ACSS3, ACTA2, ADAM12, ADAM19, ADAM9, ADAMTS1, ADAMTS12, ADAMTS19, ADAMTS20, ADAMTS3, ADAMTS6, ADAMTSL1, ADAMTSL3, ADARB2, ADCK5, ADCY2, ADCY8, ADD2, ADD3, ADGRB3, ADGRD1, ADGRE1, ADGRE3, ADGRF1, ADGRF5, ADGRL1, ADGRL2, ADGRL3, ADGRV1, ADHFE1, ADI1, ADORA2B, ADRA1A, AEBP2, AFAP1, AFF3, AGBL1, AGBL4, AGMO, AGPAT4, AIDA, AIG1, AIMP1, AK5, AK8, AK9, AKAP6, AKR1C3, ALDH1L2, ALK, ALKAL2, ALKBH2, ALLC, ALOX5, ALPK2, AMBRA1, AMDHD1, AMOT, AMOTL1, AMPH, ANGPT1, ANK2, ANK3, ANKEF1, ANKFN1, ANKFY1, ANKRD1, ANKRD13A, ANKRD22, ANKRD28, ANKRD36C, ANKRD46, ANKRD55, ANKS1A, ANKS1B, ANO2, ANO3, ANO4, ANO5, ANTXR1, ANTXR2, ANXA13, ANXA2, ANXA3, ANXA5, ANXA7, AOAH, AOPEP, AOX1, AP2B1, APBA1, APBA2, APBB1IP, APBB2, APCDD1, APLP2, APOB, APOBEC2, APOH, APP, APPL2, ARAP2, ARB2A, ARHGAP18, ARHGAP20, ARHGAP22, ARHGAP24, ARHGAP26, ARHGAP29, ARHGAP31, ARHGAP42, ARHGEF12, ARHGEF18, ARHGEF28, ARHGEF33, ARHGEF7, ARID1A, ARID5B, ARL1, ARMH3, ARMH4, ARNT2, ARPP21, ARSB, ARSJ, ART3, ASAP1, ASAP2, ASB18, ASCL4, ASIC2, ASPA, ASRGL1, ASTN1, ASTN2, ASXL3, ATAD2, ATE1, ATF3, ATG2B, ATL1, ATP10B, ATP10D, ATP13A4, ATP1B1, ATP2B2, ATP6V0D2, ATP6V1C1, ATP6V1C2, ATP8A1, ATP8A2, ATP9A, ATRN, ATRNL1, ATXN1, ATXN10, ATXN2, AUH, AUTS2, AVEN, AXL, BAALC, BABAM2, BACH2, BANK1, BARX2, BASP1, BAZ1A, BBOX1, BBS9, BBX, BCAR3, BCAS1, BCAS3, BCL11A, BCL11B, BCL2L1, BCL7C, BCL9, BDNF, BFSP1, BHLHE22, BICC1, BICDL1, BIRC2, BIRC3, BIRC6, BLK, BLNK, BLTP3B, BMI1, BMP2, BMP3, BMPER, BNC1, BPGM, BPIFC, BRINP1, BRINP3, BRIP1, BSPH1, BSPRY, BTAF1, BTBD3, BTBD9, BTC, BTD, BTG4, BTNL8, BZW2, C10orf53, C12orf42, C12orf56, C12orf75, C1GALT1C1L, C1orf105, C1orf116, C3orf52, C3orf70, C4BPA, C4BPB, C5orf47, C5orf63, C7, C8orf34, C9orf43, CA10, CAB39, CABIN1, CACHD1, CACNA1A, CACNA1B, CACNA1C, CACNA1D, CACNA1E, CACNA2D3, CACNB2, CACNG2, CACNG4, CACUL1, CADM1, CADM2, CADM3, CADPS, CALHM4, CAMK1D, CAMK2B, CAMK2D, CAMK4, CAMKMT, CAMSAP2, CAMTA1, CANT1, CARD16, CARMIL1, CASP1, CASP12, CASQ2, CASR, CASS4, CASZ1, CATSPERB, CBLB, CBLN2, CBX2, CBX8, CC2D2A, CCDC102B, CCDC149, CCDC172, CCDC175, CCDC182, CCDC190, CCDC192, CCDC198, CCDC38, CCDC60, CCDC81, CCDC92, CCL1, CCM2L, CCN2, CCN4, CCND2, CCNI, CCNK, CCNQ, CCNYL1, CCSER1, CCSER2, CD101, CD109, CD163L1, CD1B, CD1D, CD24, CD247, CD302, CD3G, CD44, CD48, CD53, CD84, CD99L2, CDC14A, CDC27, CDC42BPA, CDC42SE2, CDC50A, CDC5L, CDCP1, CDH10, CDH12, CDH13, CDH17, CDH18, CDH2, CDH22, CDH26, CDH6, CDH8, CDH9, CDHR1, CDIP1, CDK17, CDK5RAP2, CDKAL1, CDON, CDS1, CEACAM21, CEBPE, CECR2, CELF2, CEP112, CEP170B, CEP83, CEP97, CFAP20DC, CFAP299, CFAP54, CFAP57, CFAP58, CFAP61, CFAP65, CFAP77, CFAP95, CFDP1, CGRRF1, CHAT, CHCHD6, CHD6, CHD9, CHEK1, CHGB, CHIC2, CHMP3, CHN2, CHODL, CHRM3, CHRM5, CHRNA7, CHST11, CIT, CLASP2, CLC, CLCA2, CLDN10, CLDN14, CLDN16, CLIC4, CLIC5, CLIP4, CLMN, CLMP, CLNK, CLSTN2, CLTCL1, CMKLR1, CMPK2, CMSS1, CNGB1, CNIH3, CNN3, CNNM1, CNPY1, CNTN3, CNTN4, CNTN5, CNTN6, CNTNAP2, CNTNAP4, COA1, COBL, COL11A1, COL14A1, COL15A1, COL19A1, COL22A1, COL24A1, COL25A1, COL28A1, COL4A2, COL4A5, COL4A6, COL5A2, COL6A5, COL6A6, COL8A1, COL9A1, COLEC10, COLGALT2, COMMD3-BMI1, COMP, COQ2, CORIN, CORO1C, COX7B2, COX8C, CPB2, CPNE4, CPQ, CPVL, CR1, CR1L, CRADD, CREB5, CREG1, CRIM1, CRMP1, CRPPA, CRTAC1, CRYM, CSDE1, CSGALNACT1, CSMD2, CSMD3, CSNK1G3, CSRP2, CT45A1, CTCFL, CTDSPL, CTF1, CTIF, CTNNA2, CTNNA3, CTNNAL1, CTNNBL1, CTNND2, CTTNBP2, CUBN, CUL2, CUX2, CWC27, CXCL1, CXCL14, CXCL8, CXCL9, CYLC1, CYP24A1, CYP2C18, CYP2C9, CYP4F11, CYP4V2, CYP4Z1, CYP7B1, CYRIB, CYSTM1, DAAM1, DAAM2, DAB1, DACH2, DACT1, DAP, DARS2, DAW1, DCAF5, DCBLD2, DCDC1, DCDC2, DCDC2C, DCLK2, DCP1B, DCSTAMP, DCUN1D4, DDAH1, DDR2, DDX10, DDX60L, DEFB123, DEFB126, DEFB129, DENND5A, DENND5B, DEPDC5, DEUP1, DGAT2L6, DGKG, DHRS12, DHX9, DIPK1C, DIRAS2, DISC1, DLC1, DLEC1, DLEU7, DLG1, DLG2, DLGAP1, DMAC2L, DMD, DMGDH, DMKN, DMRT1, DNAAF11, DNAH10, DNAH11, DNAH12, DNAH14, DNAH6, DNAH8, DNAH9, DNAI1, DNAJB11, DNAJC12, DNAJC6, DNASE2B, DNER, DNHD1, DNM3, DNMBP, DNTT, DOCK2, DOCK3, DOCK8, DOCK9, DOK5, DOK6, DPF3, DPYD, DPYS, DPYSL5, DRC10, DROSHA, DSCAM, DST, DTNB, DTX4, DUSP10, DUSP8, DYDC2, DYNC1H1, DYNC2H1, DYSF, E2F6, E2F7, EBF1, EBF2, EBNA1BP2, EDEM3, EDIL3, EEA1, EFEMP1, EFHB, EFL1, EFNA5, EFR3A, EGF, EGFR, EGLN1, EHF, EIF3H, EIF4E3, ELAVL4, ELL2, ELMO1, ELOA2, ELOVL2, ELOVL6, ELP1, ELP4, EMC2, EML1, EMP1, ENOX1, ENPEP, ENPP1, ENPP2, ENTHD1, ENTPD1, EPB41L3, EPB41L4A, EPB41L4B, EPHA3, EPHA4, EPHA6, EPHA7, EPHB1, EPHB2, EPPIN-WFDC6, ERAP2, ERBIN, ERC1, ERC2, EREG, ERG, ERICH6, ERP29, ERP44, ESM1, ESRRB, ESRRG, ETS1, ETV1, ETV6, EVA1A, EVI5, EXOC2, EXOC5, EXOC6B, EXPH5, EXT1, EYA1, EYA2, EYS, EZH1, F13A1, FAF1, FAM110C, FAM117A, FAM120A, FAM135A, FAM135B, FAM13A, FAM168A, FAM171A1, FAM194C, FAM20A, FAM216B, FAM221A, FAM91A1, FANCL, FARP1, FAT1, FAT3, FBLN5, FBN2, FBXL13, FBXL7, FBXO10, FBXO15, FBXO32, FBXO39, FBXW11, FBXW8, FCAR, FCHSD2, FCRL3, FCRL6, FER1L6, FEZ1, FEZ2, FGB, FGD5, FGD6, FGF1, FGF10, FGF12, FGF13, FGF2, FGF5, FGFR2, FGG, FGGY, FH, FHAD1, FHIT, FHOD3, FIGLA, FIGN, FILIP1, FILIP1L, FJX1, FLI1, FLRT3, FMN1, FMN2, FNDC1, FNDC3B, FNIP2, FOLH1, FOXA1, FOXG1, FOXI3, FOXJ3, FOXN4, FOXP1, FPGT-TNNI3K, FRAS1, FREM3, FRMD3, FRMD4A, FRMD4B, FRMD6, FRMPD1, FSHR, FSTL1, FSTL4, FSTL5, FYB1, FZD3, FZD6, GAB2, GAB3, GABBR2, GABRA1, GABRB1, GABRB2, GABRG2, GABRR2, GABRR3, GAD2, GADL1, GALNT10, GALNT14, GALNT18, GALNT7, GALNTL6, GARIN2, GARNL3, GAS2, GAS2L3, GATA3, GBF1, GBP3, GBX1, GCH1, GCSAML, GDE1, GDF6, GEN1, GFRA1, GFRAL, GHR, GINS1, GIPC2, GIT2, GJA5, GKN1, GLB1L3, GLMN, GLRA1, GLS2, GLT8D2, GLUD2, GLYATL1, GMFB, GNA14, GNAO1, GNAS, GNG12, GNG2, GNPTAB, GNS, GPAT3, GPC3, GPC5, GPC6, GPM6A, GPR158, GPR39, GPRIN3, GPX5, GRAMD1B, GRAMD2B, GRAP2, GREB1, GREM2, GRHL2, GRIA1, GRIA2, GRIA3, GRIA4, GRID1, GRID2, GRIK4, GRIN2A, GRIN2B, GRIN3A, GRM5, GRM7, GRM8, GRXCR1, GSDMC, GSG1L2, GSR, GTF2F2, GUCY1A2, GUCY1B1, GUCY2F, GXYLT2, H2BW1, HAL, HAO1, HAS2, HCRTR2, HDAC2, HDAC9, HDGFL1, HDX, HECTD4, HECW1, HECW2, HELT, HEMGN, HEPACAM, HEPHL1, HEY1, HEY2, HFM1, HHAT, HHLA1, HIBCH, HIVEP1, HIVEP2, HIVEP3, HLA-DPB1, HLF, HMCN1, HMCN2, HMGA2, HMGCLL1, HMGXB3, HNF1B, HNF4A, HNRNPC, HNRNPM, HOATZ, HPSE2, HS2ST1, HS3ST2, HS6ST2, HS6ST3, HSD17B2, HSD17B7, HSPA4L, HSPB8, HTR1F, HTR2C, HTR3B, HTR4, HTR7, HYDIN, ICA1, ID2, IFI16, IFT43, IFT80, IFT81, IGDCC3, IGF1, IGF1R, IGF2BP3, IGFBP7, IGFL3, IGSF21, IGSF3, IKBKB, IKZF1, IKZF3, IL11, IL12RB2, IL15, IL17D, IL1RAP, IL1RAPL1, IL1RAPL2, IL20RA, IL5RA, INHBA, INPP4B, INPP5A, INPP5F, INSC, INSYN2B, IQCJ, IQCJ-SCHIP1, IRF2, IRF2BP2, IRF4, IRS1, IRX1, IRX5, ISL1, ITGA1, ITGA2, ITGA6, ITGA8, ITGA9, ITGB8, ITIH5, ITK, ITPK1, ITPR1, ITPRID1, JADE1, JAKMIP1, JAKMIP2, JAM3, JAML, JARID2, JAZF1, JPH3, JRK, KALRN, KANK1, KAT2B, KATNAL2, KCMF1, KCNB1, KCNB2, KCND2, KCND3, KCNH1, KCNH5, KCNH8, KCNIP1, KCNIP4, KCNJ10, KCNJ15, KCNJ6, KCNK10, KCNK2, KCNMA1, KCNN3, KCNQ1, KCNQ3, KCNQ5, KCTD16, KCTD5, KCTD6, KCTD8, KDM2B, KDM3A, KHDRBS2, KHDRBS3, KIAA0040, KIAA0319, KIAA0753, KIAA1217, KIAA1328, KIAA1549L, KIAA1958, KIF13A, KIF20A, KIF26B, KIF6, KIRREL3, KITLG, KLF13, KLF8, KLHL13, KLHL2, KLHL29, KLHL3, KLHL8, KLRC4-KLRK1, KNTC1, KPNA4, KRT27, KRTAP2-1, KRTAP2-3, KRTAP2-4, KSR2, KY, L3MBTL4, LAMA1, LAMA4, LAMC1, LAPTM4A, LARGE1, LARP1B, LBP, LCP2, LDB2, LDLRAD4, LEF1, LEMD1, LEPR, LEUTX, LGALS13, LGALS16, LGI3, LGR4, LHCGR, LHFPL2, LHFPL3, LIMA1, LIMCH1, LIN54, LIN7A, LINGO2, LIX1, LMBRD1, LMX1A, LNP1, LONRF2, LOXL2, LPAR1, LPIN1, LPO, LPP, LRATD1, LRFN5, LRIG1, LRIG3, LRMDA, LRP11, LRP12, LRRC2, LRRC3B, LRRC4C, LRRC52, LRRC8C, LRRC8D, LRRN1, LRRTM3, LRRTM4, LRTM1, LSG1, LTBP1, LTBP2, LTBP4, LUZP1, LUZP2, LY75-CD302, LYPD4, LYRM7, LYST, LZTFL1, M1AP, MACC1, MACF1, MACROD2, MAF, MAGED1, MAGI1, MAL2, MALRD1, MALT1, MAMDC2, MAML2, MAML3, MAN2A1, MAP1LC3B2, MAP2K4, MAP2K6, MAP3K1, MAP3K7CL, MAPK10, MAPKAP1, MAST2, MATN2, MB21D2, MBD2, MBOAT2, MBP, MCC, MCCC2, MCF2L, MCF2L2, MCOLN2, MCOLN3, MCTP1, MDGA2, ME3, MECOM, MED13L, MEGF11, MEIS1, MERTK, MET, METAP1, METTL13, METTL25, METTL8, MFAP3L, MFSD1, MGAT4A, MGAT4C, MGLL, MICAL2, MINDY4, MIPEP, MITF, MKX, MMP13, MMP16, MMP27, MMP28, MMP3, MMP8, MNDA, MOB3B, MOBP, MOK, MPP7, MPPED2, MPZL2, MPZL3, MR1, MREG, MRGPRX1, MRO, MROH5, MRPL16, MRPL3, MRPS24, MRPS27, MS4A15, MS4A4A, MS4A6A, MS4A6E, MS4A7, MSANTD2, MSH2, MSI2, MSN, MSRB2, MTCL1, MTFR1L, MTHFD1, MTHFD1L, MTHFD2L, MTMR2, MTR, MTREX, MTUS2, MUC15, MUCL1, MUSK, MYBPC1, MYF5, MYH15, MYH9, MYLK, MYO1D, MYO1H, MYO3A, MYO5A, MYO5B, MYO6, MYO7A, MYOM2, MYPN, MYRIP, MYT1, MYT1L, NAA25, NAALAD2, NAALADL2, NAV2, NAV3, NBAS, NBPF10, NBPF20, NBPF9, NCALD, NCAM1, NCAM2, NCKAP1L, NCKAP5, NCOA5, NCOA6, NDFIP1, NDUFAF5, NEBL, NEDD1, NEDD4, NEDD4L, NEGR1, NEK1, NEK10, NEK2, NEK7, NELL1, NETO1, NF2, NFIA, NFIL3, NFKB1, NFKBIZ, NFYB, NGF, NHSL1, NHSL2, NIBAN1, NIN, NKAIN3, NKX2-1, NLGN4X, NLK, NLN, NLRP14, NME7, NMNAT2, NMS, NNMT, NNT, NOL10, NOL4, NOPCHAP1, NOS1, NOS1AP, NOVA1, NOX4, NPAS2, NPAS3, NPFFR2, NPTN, NR1H4, NR3C1, NR3C2, NR5A2, NR6A1, NRAP, NRCAM, NRG1, NRG2, NRG3, NRP1, NRSN1, NRXN1, NRXN3, NSF, NSG2, NSUN6, NT5E, NTF3, NTM, NTN1, NTN4, NTNG1, NTRK2, NUAK1, NUDCD1, NUDT13, NUDT6, NWD1, NWD2, NXPE1, NXPE4, NXPH1, OC90, OLFML1, OMA1, ONECUT1, OOSP2, OPCML, OPHN1, OPN3, OR1J2, OR1N1, OR2J2, OR2M5, OR4D10, OR51B5, OR51E2, OR5I1, OR8A1, OR8D2, OR9Q1, OSBPL10, OSBPL3, OSBPL5, OSBPL8, OSTN, OTOGL, OTOR, OXR1, P3H2, P4HA1, PACRG, PACRGL, PAG1, PAH, PAK1, PAK3, PAK5, PALLD, PALM2AKAP2, PAM, PANX3, PAPPA, PAPPA2, PARD3, PARP10, PARP2, PATE2, PATJ, PAWR, PAX1, PAX2, PBX1, PCBD2, PCDH15, PCDH19, PCDH7, PCDH9, PCDHA1, PCDHA10, PCDHA11, PCDHA12, PCDHA13, PCDHA2, PCDHA3, PCDHA4, PCDHA5, PCDHA6, PCDHA7, PCDHA8, PCDHA9, PCDHAC1, PCDHAC2, PCDHB1, PCGF5, PCNX2, PCNX4, PCSK2, PCSK5, PCSK6, PDCD1LG2, PDE1C, PDE4B, PDE4D, PDE4DIP, PDE6A, PDE7B, PDE8A, PDGFC, PDGFD, PDGFRL, PDLIM3, PDLIM5, PDZD8, PDZRN3, PEBP4, PELI2, PGCKA1, PGK2, PGM5, PHACTR1, PHACTR2, PHACTR3, PHF20L1, PHF24, PHLDB2, PI4KB, PIEZO2, PIGM, PINX1, PIP5K1B, PITPNC1, PIWIL3, PIWIL4, PKD1L1, PKDREJ, PKHD1, PKHD1L1, PKIG, PKNOX2, PLA1A, PLA2G4A, PLAC1, PLAG1, PLAU, PLCB1, PLCB4, PLCE1, PLCL2, PLCXD2, PLCXD3, PLD5, PLEC, PLEK2, PLEKHA1, PLEKHG1, PLEKHG7, PLEKHH2, PLGRKT, PLPP4, PLPPR1, PLPPR5, PLXDC2, PLXNA4, PLXNC1, PM20D2, PNLIPRP3, POC1B, POLE4, POLR2K, POLR3B, POU2AF1, POU2AF3, POU2F3, POU3F4, POU6F2, PPARGC1A, PPFIA2, PPM1H, PPM1K, PPP1CC, PPP1R12B, PPP1R14C, PPP2R2B, PPP2R3A, PPP2R5C, PPP2R5E, PPP3CA, PPP4R4, PPTC7, PRCP, PRDM5, PRELID1, PREPL, PREX2, PRICKLE2, PRIM2, PRKCA, PRKCE, PRKCH, PRKCQ, PRKG1, PRKG2, PRKN, PRLR, PROM1, PROX1, PRPF18, PRR5L, PRRC1, PRRX2, PRSS23, PRTFDC1, PRTG, PRUNE2, PSG2, PSG5, PSG8, PSG9, PSKH2, PSMA1, PTCD3, PTEN, PTGDR, PTGER3, PTGIS, PTK2, PTPDC1, PTPN13, PTPN14, PTPN21, PTPN22, PTPN5, PTPRA, PTPRC, PTPRD, PTPRG, PTPRJ, PTPRK, PTPRQ, PTPRT, PTPRZ1, PWP1, PWWP3B, PXDNL, PXK, PYHIN1, QPCT, R3HDM1, RAB11FIP4, RAB22A, RAB24, RAB3B, RAB3C, RAD18, RAD51B, RAD54B, RAD9B, RAG1, RALGAPB, RALGPS1, RALYL, RANBP17, RANBP9, RAPGEF5, RARB, RASAL2, RASEF, RASSF8, RASSF9, RAX, RBFOX1, RBKS, RBM11, RBM20, RBM24, RBM47, RBMS3, RBPJ, RBPMS, RCHY1, RD3L, RDX, REEP3, REG1B, REG4, RELL1, RELN, RERE, RETREG1, RFPL4AL1, RFTN1, RFX3, RFX4, RGL1, RGMA, RGS10, RGS4, RGS5, RGS6, RGS7, RGS7BP, RGS8, RHBDD1, RHBDL3, RIGI, RIMS1, RIMS2, RIMS4, RIN2, RIOK2, RIT2, RMDN2, RNASE11, RNASE12, RNASE4, RNF103-CHMP3, RNF130, RNF141, RNF150, RNF152, RNF169, RNF180, RNF182, RNF19A, RNF212B, RNF43, RNLS, ROBO1, ROBO2, ROCK2, ROR1, ROR2, RORA, RPA2, RPH3A, RPL31, RPP30, RPRD1B, RPS6KA6, RPS6KC1, RSBN1, RSPO2, RSPO3, RSPO4, RSU1, RTN4, RUNX1, RUNX1T1, RUNX2, RUNX3, RUSC2, RXFP1, RXFP2, RXRG, RYR2, RYR3, S100A12, SAA2, SAA2-SAA4, SALL4, SAMD12, SAMD13, SAMD4A, SAMSN1, SASH1, SATB1, SBF2, SBSPON, SC5D, SCCPDH, SCFD2, SCG5, SCGB2A1, SCGN, SCHIP1, SCIN, SCMH1, SCN10A, SCN11A, SCN3B, SCNN1G, SCOC, SCP2, SCRN1, SCYL3, SDK1, SEC22B, SEC24D, SEC61A1, SEMA3A, SEMA5A, SEMG2, SENP7, SERTAD2, SERTAD4, SESN3, SETBP1, SETD3, SFMBT2, SFRP4, SGIP1, SGMS1, SGMS2, SH2D1B, SH3BP4, SH3BP5L, SH3RF1, SH3RF2, SH3TC2, SHB, SHE, SHISA9, SHOC2, SHROOM3, SHTN1, SIAE, SIK2, SIK3, SIPA1L2, SIPA1L3, SIRPB1, SIRPB2, SKAP1, SKAP2, SKOR2, SLA, SLAMF1, SLAMF7, SLC12A1, SLC14A2, SLC16A12, SLC16A2, SLC17A6, SLC17A8, SLC18A1, SLC1A2, SLC1A3, SLC1A4, SLC1A7, SLC22A10, SLC22A17, SLC22A24, SLC22A3, SLC22A5, SLC24A3, SLC24A4, SLC26A7, SLC2A2, SLC30A8, SLC34A2, SLC35F3, SLC35F4, SLC36A1, SLC36A3, SLC37A2, SLC38A9, SLC39A12, SLC39A9, SLC41A2, SLC44A3, SLC4A4, SLC4A5, SLC5A7, SLC67A1, SLC6A20, SLC6A5, SLC7A1, SLC7A5, SLC7A8, SLC8A1, SLC8A3, SLC9A4, SLCO5A1, SLFN12L, SLIT1, SLIT2, SLIT3, SLX4IP, SMAD3, SMAP1, SMARCA1, SMC2, SMG7, SMIM2, SMOC1, SMOC2, SMYD1, SMYD3, SNAP25, SNCAIP, SNPH, SNRK, SNRPB2, SNTB1, SNTG2, SNTN, SNX16, SNX19, SNX2, SNX29, SNX31, SNX7, SOCS5, SORBS1, SORBS2, SORCS1, SORCS3, SORL1, SOWAHB, SOX6, SPACA7, SPAG1, SPAG17, SPAG6, SPATA13, SPATA16, SPATA18, SPATA19, SPATA31F3, SPATA6, SPATS2, SPEF2, SPMIP2, SPO11, SPOCK1, SPON1, SPOP, SPRED2, SPTA1, SPTB, SPTBN1, SPTLC1, SPTLC3, SRBD1, SRD5A2, SRGAP3, SRRM4, SSH1, SSH2, SSR3, ST18, ST3GAL6, ST6GAL2, ST6GALNAC3, ST6GALNAC5, STAB2, STAMBP, STARD13, STAT3, STK3, STK32B, STK4, STON1-GTF2A1L, STON2, STRBP, STRN, STT3B, STUM, STX3, STXBP5L, SUCLG2, SUCO, SUN3, SUPT3H, SUSD1, SUSD4, SUSD6, SUZ12, SV2B, SV2C, SVEP1, SVIL, SVOP, SYBU, SYN2, SYN3, SYNE2, SYNJ2BP, SYNJ2BP-COX16, SYNPO2, SYNPR, SYT1, SYT16, SYT9, TAB2, TACC2, TACR1, TAFA1, TAFA4, TAL1, TANC2, TASOR, TBC1D1, TBC1D19, TBC1D2, TBC1D22A, TBC1D31, TBC1D5, TBC1D8, TBCA, TBCK, TBPL1, TBX15, TBX3, TC2N, TCF7L2, TCFL5, TDRD10, TDRD15, TDRD7, TDRD9, TECTA, TECTB, TEKT1, TENM1, TENM2, TENM3, TENM4, TENT2, TESC, TEX10, TEX11, TEX2, TFAP2B, TFAP2D, TFG, TFPI, TG, TGFB2, TGFBR2, TGM6, THADA, THRB, THSD4, THSD7B, THUMPD2, TLCD4, TLCD4-RWDD3, TLCD5, TLL1, TM4SF1, TMC2, TMCC3, TMEM108, TMEM116, TMEM131, TMEM132D, TMEM150C, TMEM161B, TMEM163, TMEM178B, TMEM190, TMEM225, TMEM230, TMEM233, TMEM245, TMEM252, TMEM260, TMEM40, TMEM63C, TMEM65, TMEM71, TMEM87B, TMIGD1, TMIGD3, TMOD1, TMPO, TMTC1, TMTC2, TNC, TNFAIP8, TNFRSF11B, TNFSF15, TNFSF8, TNIK, TNN, TNNI3K, TNR, TOP1, TOP1MT, TOP2B, TP53BP2, TP63, TPO, TRABD2B, TRAF6, TRAK2, TRAM1, TRAM2, TRANK1, TRAPPC9, TRERF1, TRIM15, TRIM2, TRIM21, TRIM40, TRIM44, TRIM54, TRIM9, TRIO, TRIT1, TRPC4, TRPC5, TRPC6, TRPC7, TRPM3, TRPM6, TRPS1, TSBP1, TSC1, TSEN15, TSHR, TSHZ2, TSLIG3A, TSNARE1, TSPAN14, TSPAN5, TTC12, TTC27, TTC28, TTC29, TTC39C, TTC6, TTI1, TTLL11, TTLL5, TTN, TTPA, TUT7, TXNRD1, TYR, TYW1B, UBE2E2, UBE2N, UBE3D, UBR2, UBR5, UCHL1, UGT2A3, UMAD1, UNC13A, UNC13C, UNC5C, UNC79, UPK1B, UQCC1, URGCP-MRPS24, USH2A, USP14, USP24, USP3, USP30, USP44, USP46, USP48, UST, UTP11, UTP20, UTP23, VAV1, VAV3, VCAN, VCF2, VCL, VEPH1, VIT, VMP1, VNN1, VOPP1, VPS13B, VPS29, VRK2, VRTN, VSNL1, VSTM2A, VSTM4, VSX1, VWA3A, WAC, WARS2, WASF2, WASHC4, WDR19, WDR3, WDR35, WDR43, WDR70, WFDC12, WFDC3, WFDC6, WFDC8, WLS, WNK3, WNT7B, WNT8B, WSCD2, WWC1, WWC2, XKR4, XRRA1, YAP1, YBX1, YIPF7, YTHDC2, ZBBX, ZBTB16, ZBTB2, ZBTB25, ZBTB34, ZBTB38, ZBTB7C, ZC3H11D, ZCCHC7, ZDHHC17, ZFAND3, ZFAT, ZFPM2, ZFYVE27, ZHX2, ZKSCAN4, ZMAT1, ZMAT4, ZNF215, ZNF266, ZNF333, ZNF365, ZNF366, ZNF385D, ZNF407, ZNF423, ZNF462, ZNF474, ZNF503, ZNF507, ZNF516, ZNF518A, ZNF521, ZNF559-ZNF177, ZNF608, ZNF613, ZNF618, ZNF622, ZNF664, ZNF695, ZNF697, ZNF699, ZNF700, ZNF704, ZNF706, ZNF777, ZNF827, ZNF831, ZP2, ZPLD1, ZSWIM5, ZSWIM6
